Gene lists read by software from the paper's tables and supplementary files (Rummagene). Names were converted to human gene symbols, whatever the organism studied; row order is not kept.

Genes (11): ACTA2 CAV1 FAP FN1 FOXF1 MMP2 PDGFRA PDGFRB PDPN SPARC ZEB1
Column: 41698_2025_1217_MOESM1_ESM.pdf-0-Gene

Genes (39): AXIN2 BMP5 CASP6 CCL28 CYB5R3 DACT3 DPP7 DTX3L EEF1A2 FAM117B GCNT2 GLDN IGF2BP3 IRF1 KYAT1 LRRC59 MBTD1 MCM4 MINPP1 MMP1 NFE2L3 NHLRC3 NOX4 ORAI3 PCOLCE2 PNPO PPIP5K2 PRELID2 PRR14L PTPRB SCGB2A1 SFRP1 SLC4A4 TIMP1 TNFAIP8 TRAF3 YWHAB ZBTB44 ZDHHC21
Column: 41698_2025_1217_MOESM1_ESM.pdf-1-Symbol

Genes (43): ABCA1 ACSL1 ACTR3B AGPAT1 BLMH CCL20 CCL22 CMPK2 CUBN CXCL9 DMBT1 ECM1 FLOT1 GADD45B GPRC5B GZMB HES6 HEYL IGFBP3 IL20RB IL7 KLK10 KRT6A LEF1 LIMK1 LRP2 MAPKAPK3 MMP9 MSH6 MSLN NT5E OAS1 OLFM4 PTEN PUS7 SCD SEMA3A SMAD4 TGFBR2 TP53 UGT2B17 WNT11 ZNF426
Column: 41698_2025_1217_MOESM1_ESM.pdf-2-MSH2

Genes (40): ACOT8 ACSL5 ACVR2A ALKBH5 APC BATF CAPRIN2 CCAR2 CCNE1 CSNK1A1 DKK1 DOCK2 EIF4A2 FASN GSPT1 HMGCS2 ITGB1 IZUMO2 LYN MAGEA1 MAP4K4 MID1 MRPS18C NOVA1 PHYHIPL PNPLA4 POLE POU4F1 PRICKLE1 RBP1 RHOC RPL3L SCD SDCBP SFRP1 SFRP2 SLCO4C1 SOX17 TERF2IP YTHDC2
Column: 41698_2025_1217_MOESM1_ESM.pdf-3-SFRP2

Genes (43): AK2 BID CBLN2 CCL28 CDC25A CXCL1 CXCL2 CXCL5 DKK1 EPHB2 EPHB3 FGF18 GDF15 GLP2R HAMP IL1A IL23A IL27 INHBB ITGA5 ITGB1 LIF LRTM1 MMP12 NLGN3 NR3C2 ORM1 PCSK1 PIK3CA PTGES3 PTH1R PTRH2 SCG2 SIX4 SLIT2 STC1 TG UCN UCN3 ULBP2 VGF WNT5A ZC3HAV1L
Column: 41698_2025_1217_MOESM1_ESM.pdf-4-HSPB1

Genes (40): ABCD4 ACOX2 ALCAM ALOX12B AMACR BRCA1 CASP1 CCL22 CD22 CELF4 CISH CS CYP2D6 DDX52 DRD4 DUOX1 GRSF1 IGF2BP3 IL20RB INHBB LAYN LIPG LUZP4 METTL2B NHP2 NPR2 OGDHL PABPC1L PLA2G4D PLCE1 PNLDC1 POMT1 PPARGC1A PSME1 PTRH1 RPS25 TDRD7 TERT TNFRSF19 ZC3H12C
Column: 41698_2025_1217_MOESM1_ESM.pdf-5-CD19

Genes (43): ACADL ADCY5 AGMAT AKR1C4 ALDOB ATG13 BMP4 CAV1 CDS1 CPT1C CSGALNACT2 CXCL3 DCBLD2 DGKB FDFT1 FTCD GADD45B GPX2 GPX3 GSTM2 GSTM5 GZMB HDC IL1R2 LAMP5 LCA5 LEMD1 LGR5 MAT1A MTMR7 NOS2 NPR3 PDE1B PDE6B PLAU PLCG2 PLIN4 PTGDR PTPN14 SGPP2 SLC2A3 TFAP2C TM4SF1
Column: 41698_2025_1217_MOESM1_ESM.pdf-6-JDP2

Genes (34): ACTA2 ATG16L2 ATG5 CAPN2 CDH6 CRLF1 CXCL1 CXCL12 DKK1 DPYSL3 DST FGF19 FUCA1 GJA1 IL15 ITGB1 LAMA2 LAMC2 MAGEE1 MEST NAF1 NAT2 NT5E PEX3 PLOD2 PLOD3 RPS6KB1 S100A4 SIRT1 SKAP1 TACSTD2 TP63 UVRAG XDH
Column: 41698_2025_1217_MOESM1_ESM.pdf-7-SPHK1

Genes (39): ACADL ADA ANKRD16 AOC2 C5AR1 CLCA1 CLEC16A CPT2 CXCL8 EFEMP1 ENPP2 FSCN1 GJB6 GPD1L GPX3 HCRTR1 JAG2 KIF15 MIPEP NAT2 NOX1 PABPC3 PMM2 PNLDC1 PPARGC1A RNF113A RPN2 RPP14 SCG2 SERPINE1 SLC4A2 SOWAHA SPOCK1 TDRD7 TUBA1C VIM WWTR1 ZBTB34 ZC3H12C
Column: 41698_2025_1217_MOESM1_ESM.pdf-8-FLNA

Genes (35): CCL22 CCNB3 CD36 CDC25C CDK1 CPA3 CPT1C DLC1 DNAJB1 ELL3 FKBP1B GNPDA1 GPD1 HAX1 HDLBP HS2ST1 ISY1 KCNE4 MC1R NEK4 NFATC1 NUP62 PEA15 PEX14 POLG PTPN3 RASGRP2 RBCK1 SLC2A3 SMC1B SRD5A3 STMN1 TDRD6 TPM1 VAMP7
Column: 41698_2025_1217_MOESM1_ESM.pdf-9-LRRFIP2

Genes (42): ATG4B BEX4 CCL28 CCNB1 CCNE1 CD36 CDKN2A CLU CTSD CXCL1 DDIT4 DENND5B EGFR FOXM1 HSP90B1 IGF2BP3 IGFBP3 INPP4B KLK10 LPGAT1 MPC1 NRG1 PCSK5 PGM2 PHF20L1 PIGR PLK1 PODXL PSPC1 RHNO1 RPN2 RPS6KA1 SCD SEPHS1 SERPINA1 SLC1A5 SRC TIMP1 ULK1 ULK3 VEGFA YTHDC2
Column: 41698_2025_1217_MOESM1_ESM.pdf-10-DAPK1

Genes (42): CAPN10 CASP6 CCL19 CCNG1 CD2 CD36 CD55 CR2 CRP CYB5R3 DAPK2 DNAJB9 ENDOU ENO3 FAM117B FASLG FBP1 FGF11 FLT3 GAS6 GNAI3 GPC1 IL7 ITGA3 MDM2 MFN2 MVD ORAI3 P4HA1 PPP1R15A PRELID2 PROK1 RRP1B S100A14 SHOC2 SPAG4 STC2 THBS1 TRAF3 VEGFA ZBTB44 ZFPM2
Column: 41698_2025_1217_MOESM1_ESM.pdf-11-HOXC6

Genes (36): C1R C1S CCN2 CFD COL1A1 COL1A2 COL3A1 COL6A1 COL6A2 COL6A3 CST3 CTSK CXCL14 DCN EMILIN1 FBLN1 IGFBP5 LRP1 LUM MFAP2 MFAP4 MMP2 NBL1 NNMT OLFML3 PCOLCE PDGFRA PDPN POSTN RARRES2 S100A13 SERPINF1 TIMP1 TMEM176A TMEM176B VCAN
Column: 41698_2025_1217_MOESM1_ESM.pdf-13-gene

Genes (36): AEBP1 ALDH1A3 BMP4 CCN1 CD63 CDH11 CLEC11A CLMP COL16A1 COL5A1 COL8A1 CTHRC1 EFEMP1 EFEMP2 FBLN5 FHL2 FTL GLT8D2 ISLR LSAMP LTBP4 MMP19 MRC2 NUPR1 PDLIM4 PITX1 PLAT PLXDC2 PROCR PTGDS SELENOM SULF1 TCF21 TIMP2 TMEM119 TMEM158
Column: 41698_2025_1217_MOESM1_ESM.pdf-14-PLTP

Genes (36): ALDH2 ANTXR1 CFH CREB3L1 DPYSL3 ECM1 EMID1 F3 FBN1 FCGRT FGF7 FGFR1 FIBIN FTH1 IGFBP6 LAMA2 LAMB1 MMP14 MXRA5 NFIC PALLD PCDH7 PMP22 PODN PPIB PRKAR2B PRNP SAMD11 SERPINE2 SGCD SPON1 SPON2 SRPX2 TMEM98 WLS WNT5A
Column: 41698_2025_1217_MOESM1_ESM.pdf-15-APOD

Genes (37): ADAMDEC1 ADH1B ANGPTL2 BASP1 BEX3 C3 CEBPD CERCAM CXCL1 CYGB EDNRB FKBP10 GJA1 HTRA1 HTRA3 ITGA11 ITIH5 LGALS1 MDK MMP23B MXRA8 PCDH18 PTGER2 QSOX1 RBP1 RHOBTB3 RRBP1 S100A6 SCARB2 SERPING1 SMPDL3A SOD2 SULF2 TGFBI THBS2 TSHZ2 WNT2B
Column: 41698_2025_1217_MOESM1_ESM.pdf-16-NDN

Genes (36): ABCA8 ABI3BP ADM AGT ANXA5 APOE CCDC80 CCL11 CCL2 CHL1 COL12A1 COL5A2 CST1 EDIL3 ELN ENC1 FAM114A1 FAP FBLN2 FHL1 FSTL1 LAPTM4A LGALS3BP MATN2 NPC2 PHLDA3 PLD3 PTCH1 RARRES1 RCN3 SCARA5 SVIL TGM2 TRPA1 TSPAN4 WNT2
Column: 41698_2025_1217_MOESM1_ESM.pdf-17-PPIC

Genes (37): ADAM28 BMP5 C11orf96 CALU CD81 COL7A1 CTSC CXCL12 DUSP1 EGR1 F2R FN1 GEM GREM1 ICAM1 IGF1 IGFBP4 IL6ST INHBA NSG1 OTULINL PLAU PRDX4 RND3 SERPINE1 SOCS3 SOX4 SPARC SQSTM1 STMN2 TCEAL4 TCF4 TCIM TFPI2 TIMP3 UBD WARS1
Column: 41698_2025_1217_MOESM1_ESM.pdf-18-DMKN

Genes (34): BATF CD2 CD247 CD3D CD3E CD3G CD52 CD53 CD69 CD7 CD96 CORO1A CST7 CYTIP FYB1 GZMA HCLS1 HCST IER3 IL2RB IL2RG ITM2A KLRB1 LAPTM5 LAT LCK LCP1 MT2A NKG7 PTPRC PTPRCAP RAC2 SH2D2A SLA
Column: 41698_2025_1217_MOESM1_ESM.pdf-19-MT-ND6

Genes (36): ACAP1 ARHGAP30 ARHGAP45 ARHGAP9 BIN2 CCL5 CD37 CD48 CENPM DEF6 DOCK8 DOK2 EMB GBP5 IKZF1 IKZF3 ITGB7 MAP4K1 MYO1G PRF1 PRKCH PTPN22 PTPN7 RASAL3 RHOH SAMSN1 SASH3 SIRPG SPN SRGN TAGAP TBC1D10C TMIGD2 TRAF3IP3 UCP2 ZAP70
Column: 41698_2025_1217_MOESM1_ESM.pdf-20-SKAP1

Genes (37): ABI3 ALOX5AP APBB1IP ARHGDIB ASF1B CD6 CLEC2D CTLA4 CXCR6 DENND2D GIMAP7 GPR25 GZMB ICOS INPP5D ITGAL ITK LPXN PCLAF RGL4 RGS1 RHOF RUNX3 SELPLG SIT1 SLA2 SP140 SPOCK2 STK17B SYTL3 TIGIT TMC6 TMC8 TNFRSF18 TYMS VAMP8 WAS
Column: 41698_2025_1217_MOESM1_ESM.pdf-21-MKI67

Genes (34): ARHGAP4 CD38 CD5 CDT1 CLSPN CXCR3 DUSP2 DUSP4 EVL GPR171 GRAP2 KIFC1 LCP2 LMNB1 LTB NCKAP1L NCOR2 NLRC3 NUP210 NUSAP1 OXNAD1 PARVG PSTPIP1 PTPN6 PTTG1 RASSF5 SCML4 SH2D1A SLAMF1 TACC3 TCF19 TNFRSF1B TRAT1 ZWINT
Column: 41698_2025_1217_MOESM1_ESM.pdf-22-LIME1

Genes (37): ARRB2 ASPM BIRC5 CD28 CDCA8 CELF2 CENPF COTL1 DOCK2 EZH2 FERMT3 GIMAP1 GPR174 GPRIN3 GZMM HAVCR2 HMGB2 ICAM3 IFNG IPCEF1 ITGB2 LSP1 MCM2 MFNG NCAPH OCIAD2 PDCD1 PREX1 RRM2 STAT4 SUSD3 THEMIS TK1 TNFRSF25 TOP2A TUBA4A UHRF1
Column: 41698_2025_1217_MOESM1_ESM.pdf-23-PKMYT1

Genes (37): AKNA APOBEC3G ATAD2 ATP6V0E2 CCNA2 CDCA2 CDCA5 CDK1 CDKN3 CENPK CENPU CKAP2L CKLF CSK CTSW CYFIP2 DLGAP5 FANCI FEN1 FYN GMFG GPR65 GPSM3 GTSE1 IL10RA IL12RB1 IL16 IL21R KIF20B KNL1 LIMD2 MAD2L1 MATK PPP1R16B SH3BP1 TPX2 TRAF1
Column: 41698_2025_1217_MOESM1_ESM.pdf-24-UBE2T

Genes (34): ANKRD44 BRCA1 CCNB2 CCR6 CD70 CDC42SE2 CENPA CEP55 CYRIB DCK DHFR DOCK10 FMNL1 GIMAP4 GINS2 GMNN GNG2 H1-3 IL32 KIR2DL4 MCM5 NCAPG NHERF1 OSTF1 PBX4 PHF19 RESF1 SH3BGRL3 SLC38A1 SMC4 STK17A STMN1 TMPO TROAP
Column: 41698_2025_1217_MOESM1_ESM.pdf-25-ABRACL

Genes (36): ARHGEF1 ATP2A3 AURKB BUB3 CAMK4 CASP8 CCDC69 CDCA7 CENPE CENPW DNAJC9 GALM GPR183 HELLS HLA-DPA1 HLA-DRB1 IKZF2 JAML JPT1 KIF11 KLRC3 MCM4 MCM7 NDC80 NUF2 PFN1 PPP1R18 SLC7A5 SMC2 STK4 TMSB4X TSTD1 TTC39C UBE2C WIPF1 XCL2
Column: 41698_2025_1217_MOESM1_ESM.pdf-26-CENPN

Genes (37): ANP32E ARHGEF3 ARPC1B CD27 CD40LG CD8A CDCA3 CDK2AP2 CKAP2 CNTRL CRTAM CRYBG1 CXCR4 DBF4 DDIT4 EBP GZMH H1-5 H2AZ1 HLA-DRB5 HMGN2 HMMR IDH2 IL27RA KIF23 LAG3 LIG1 PIM2 PLK1 PSMB9 RAB27A RPA3 RPSA TMEM106C TPM3 TSPAN14 USP1
Column: 41698_2025_1217_MOESM1_ESM.pdf-27-RACGAP1

Genes (37): ANP32B AQP3 BTG1 CALM3 CCDC167 CD58 CD74 CD8B CDC20 CDCA4 CKS1B CRIP1 DCXR DNMT1 DTYMK FNBP1 H2AC13 H2AZ2 H3C2 HMGN1 IL2RA ITGAE KLRC2 LAT2 MCM3 MGAT4A MIS18BP1 NCAPD2 NUDT1 PIK3IP1 RGS19 RPLP1 RPS19 RPS29 RPS3 RRM1 XCL1
Column: 41698_2025_1217_MOESM1_ESM.pdf-28-CKS2

Genes (37): ACTB ARL6IP6 ARPC2 CDC25B CFL1 CMTM7 DDX39A DEK DIAPH1 EZR FOXP3 GNLY H2AC14 H2AX H3C3 HLA-DPB1 HLA-DQA1 HNRNPF HPGD ID2 ITGA4 LBR MCM6 NIBAN1 PAXX PCNA PPP1CA PSMB8 RAN RHOG RPL23A RPS15A RPS21 SEMA4D SERPINB9 SNRPB SS18L2
Column: 41698_2025_1217_MOESM1_ESM.pdf-29-HIST1H4C

Genes (37): ACTR3 ARPC5L ATP5MG B2M C12orf75 CACYBP CAPG CENPX CMC2 CREM FXYD5 GAPDH HLA-E HMGB1 HPRT1 KIF22 LSM4 MBP MZT1 MZT2A NUDT21 PPP2R5C RALY RBKS RPS10 RPS27 SARAF SLBP SOCS1 SUB1 SYNE2 TAP1 TNF TNFAIP3 TRABD TUBB ZDHHC12
Column: 41698_2025_1217_MOESM1_ESM.pdf-30-RNF213

Genes (36): ACTG1 APOBEC3C ARPC3 BIRC3 CCL4L2 CCNB1 CIAO2A COX8A DUT EML4 GYG1 H2AC11 HINT1 HSPA8 IL7R KPNA2 LEPROTL1 NAP1L4 OAZ1 PA2G4 PCBP2 PPM1G PRR13 PSMB10 PSME2 PTMA RGCC RNASEH2B RNF167 SKA2 SLC25A5 SNRPF SNRPG SRSF7 TNFRSF4 TRAPPC1
Column: 41698_2025_1217_MOESM1_ESM.pdf-31-UBE2D2

Genes (37): ARF6 ATP5F1E BIN1 CCL4 CCND3 CHCHD2 CLEC2B COX5A ENO1 FCER1G H3-3A HNRNPA1 ISG20 KLRD1 LDLRAD4 LSM5 MBNL1 NOP58 PDE4B PGK1 PLAAT4 PMAIP1 PMVK RAD21 RANBP1 RGS10 RNPS1 RPL28 SAE1 SLC25A39 SMC1A SNRPD1 SRSF2 TMA7 UBE2N VOPP1 WNK1
Column: 41698_2025_1217_MOESM1_ESM.pdf-32-PIM1

Genes (37): ARL6IP5 CAP1 CBX3 CCL3 CCL3L1 CIB1 CLIC1 CNN2 DBI ETS1 GSTK1 GYPC HLA-C HNRNPA2B1 LRRFIP1 LSM2 MAD2L2 MSN NAA38 PAK2 PCBP1 PGAM1 PSME1 PTGER4 REL RORA RPL17 RPL41 RPS4X S100A4 SH3KBP1 SIVA1 SMCHD1 TPI1 TUBA1B TYROBP WDR1
Column: 41698_2025_1217_MOESM1_ESM.pdf-33-SRSF10

Genes (37): ADAP2 ADGRE5 ANGPT2 AREG ARL6IP1 CCNH CDH6 COX4I2 CSPG4 DNPH1 EBF1 EFHD1 ENPEP ESAM FHL5 GJA4 GJC1 H1-2 H1-4 HEYL HOPX HSPE1 ITGA7 KLF6 LDHA MCAM MT-ATP8 NOTCH3 OR51E1 PRDM1 RBPJ RNF19A SELENOH SMAP2 STARD3NL TINAGL1 ZFP36L2
Column: 41698_2025_1217_MOESM1_ESM.pdf-34-LDHB

Genes (35): ACAN ADGRF5 ANO1 ARHGAP29 AVPR1A BCAM C1QTNF1 CCDC3 CPE CSRP2 EGFLAM FAM162B FOXS1 GPR4 HEY2 HIGD1B IL17B INPP4B JAG1 KCNE4 LGI4 LZTS1 MAP1B MAP3K7CL MEF2C NFASC PCDH1 PDGFA PLCE1 PTGIR PTP4A3 RGS5 SEMA5B SERPINI1 SLIT3
Column: 41698_2025_1217_MOESM1_ESM.pdf-35-NDUFA4L2

Genes (37): ABCC9 ADAMTS4 ADIRF ARHGEF17 CCDC102B COL18A1 COL5A3 EPAS1 EPS8 FAM13C GPRC5C GUCY1A2 GUCY1B1 HES4 IGFBP7 KCNJ8 LHFPL6 MOCS1 MYH11 NEURL1B NR2F2 NRARP NRIP2 OLFML2B PDE3A PDGFRB PTK2 RASGRP2 RCAN2 REM1 RGS16 S1PR3 SLC7A2 SMOC2 SOD3 TBX2 TPPP3
Column: 41698_2025_1217_MOESM1_ESM.pdf-36-CLMN

Genes (37): ACTA2 ADAMTS1 AOC3 COBLL1 COL4A1 COL4A2 CPM CRIP1 CRIP2 DAAM2 DBNDD2 ECM2 EDNRA EHD2 FRMD3 HIP1 ISYNA1 ITGA1 KIAA0040 KLHL23 LPL MFGE8 MYL9 MYO1B NRP1 NTN4 PGF PLN PLXDC1 PPP1R14A PRSS23 RASL12 RNF152 SORT1 SYNM TNS1 UACA
Column: 41698_2025_1217_MOESM1_ESM.pdf-37-ID4

Genes (35): ADCY3 APOLD1 ARHGAP15 B3GNT2 BGN CALD1 CAV1 CAV2 CD36 DEPP1 FRMD4A GPAT2 IGFBP2 IRAG1 KCNMB1 LAMA5 LMOD1 LRRC32 LURAP1L MAPRE2 MYLK NDRG2 OLFML2A PLEKHH3 PLXND1 SGCA SNCG SORBS3 SPARCL1 SPECC1 STEAP4 STOM SYNPO2 SYTL2 TAGLN
Column: 41698_2025_1217_MOESM1_ESM.pdf-38-FRZB

Genes (36): ADGRA2 AFAP1L2 ARHGAP1 ARHGEF7 ASPN ATP2B4 CAVIN1 CAVIN3 CD248 CD59 DLC1 HSPA2 ID3 IFITM2 ITGB1 KIRREL1 KLF9 LAMB2 LBH MAP3K20 MEF2D MT1M MTHFD2 NBEAL1 NUDT4 PDE5A PLS3 PPP1R12A RASL11A SORBS2 TESC TGFB1I1 TPM1 TSC22D1 UBA2 ZFHX3
Column: 41698_2025_1217_MOESM1_ESM.pdf-39-PDLIM5

Genes (35): A2M ACTN4 ADISSP ARHGAP10 ARHGAP17 C11orf96 CHCHD10 CNN1 COL14A1 CRIM1 CRYAB CSRP1 CYB5R3 DSTN ENAH FADS3 FBLIM1 FLNA LMNA MGST3 NET1 OAZ2 PCSK7 PHLDA1 PLEKHG2 PMEPA1 PRKG1 RSU1 SELENOW SGIP1 TACC1 TLN1 TPM2 UTRN VIM
Column: 41698_2025_1217_MOESM1_ESM.pdf-40-PTEN

Genes (36): ANKRD10 ANXA6 ASAH1 BCL6 CALM2 CAMK2N1 CD151 CNN3 CRISPLD2 EOGT FBXO32 FILIP1L FKBP5 HSPB6 HSPB8 IFITM3 LPP LTBP1 MSRB3 MT1E MYC MYL6 NES NID1 NR4A1 PDLIM3 PEAK1 PHLDA2 RASD1 ROCK1 RRAD SDC2 TFPI TIPARP VASN WFDC1
Column: 41698_2025_1217_MOESM1_ESM.pdf-41-VCL

Genes (36): ADGRL4 ATF3 C1QTNF5 CA1 CCL4 CD74 CDH5 CDKN1A CEACAM1 CEACAM5 CEACAM7 CLCA4 CLDN5 DSC2 ENPP2 FABP1 FLT1 FXYD3 GADD45B GUCA2A JUNB KRT20 LAMA3 MUC13 PDK4 PECAM1 PHGR1 PIGR PLVAP RNASE1 S100A4 SLC26A3 THBS1 THY1 TSPAN1 VWF
Column: 41698_2025_1217_MOESM1_ESM.pdf-42-ACTG2

Genes (37): AIF1 C1QA C1QC CA2 CD320 CD36 CD93 CKB CLDN3 CLDN4 COXFA4L3 CYYR1 EPCAM FABP5 GPA33 GPRC5A HLA-DRA HLA-DRB1 HLA-DRB5 IFI27 IGFBP3 ITGA6 KRT19 KRT8 LGALS4 LMO7 MUC12 MYH14 PLAC8 PLS1 PODXL RAMP2 RGS5 SELENOP SRGN TSPAN8 TYROBP
Column: 41698_2025_1217_MOESM1_ESM.pdf-43-CEACAM6

Genes (37): ACTN4 AGR2 AHNAK CALCRL CAVIN2 CD24 CD34 CDH1 CDH17 CLDN7 CLEC3B COL4A1 DSP EFNB2 EGFL7 ELF3 ESAM EZR GIMAP4 HBEGF HLA-DQB1 INSR KLF6 KRT18 LGALS3 MCAM MT-ND4 MXD1 PLAUR PRSS23 RGCC S100A10 SGK1 SPARCL1 SPINT2 SPTBN1 TM4SF1
Column: 41698_2025_1217_MOESM1_ESM.pdf-44-TFF3

Genes (35): ADGRF5 ANXA2 APP AREG ARHGAP29 ASS1 CD59 CES2 CRIM1 CSRP2 CXCR4 EHD4 EMP1 FLNB GNG11 HLA-DPA1 HLA-DPB1 HLA-DQA1 HLA-E ICAM2 IER3 IL7R ITPRID2 NHERF2 PLPP1 SLC26A2 SWAP70 TINAGL1 TMEM54 TNFAIP3 TPM3 UPP1 USP53 UTRN YWHAZ
Column: 41698_2025_1217_MOESM1_ESM.pdf-45-MT-ND2

Genes (21): ADAM15 ADAMTS9 ATP1B1 BIRC3 CAV1 CD68 CD9 COL15A1 CRIP2 CTSS EPAS1 ETS1 ITM2C JUP MTUS1 PLEC RHOC SEC14L1 SLC40A1 SYNE2 TGFBR2
Column: 41698_2025_1217_MOESM1_ESM.pdf-46-CD55

Paper: PMC12800118
